Paper: PMC11594980
Source: Rummagene, which extracts columns of genes from supplementary tables. Genes are given as human symbols even where the study used another organism, and not in the table's order.

Column: ijms-25-12369.nxml-Table_2-Abbreviation
Genes (6): BDNF, GDNF, NRTN, MANF, CDNF, VEGFA
